Source: Rummagene, which extracts columns of genes from supplementary tables. Genes are given as human symbols even where the study used another organism, and not in the table's order.

Genes (319): ABL2 ACAT2 ACP6 ADA ADAMDEC1 ADAMTS2 ADGRB1 ADGRE3 ADGRG1 ADGRG3 ADM AFF2 AGMO AK4 ALCAM ALOX5AP ALPL AMDHD2 AMPD3 ANKH ANKLE2 AP5Z1 APOBEC3B ARC ARFGAP3 ARFIP1 ARG1 ARHGAP10 ARMC9 ASAP1 ATG2A ATP2C2 ATP9A BAALC BANP BAZ1A BCAT1 BCL2A1 BNC2 BTG3 BTNL8 C11orf96 C1orf122 C1orf216 C3 CA4 CAMSAP2 CAVIN1 CBLB CCL20 CCL22 CCL4 CCRL2 CD109 CD177 CD276 CD82 CDC42BPG CDH6 CDKN2B CEACAM1 CEACAM3 CEMIP CFB CHI3L1 CMTM2 CSF1 CSF2 CSF3 CXCL1 CXCL3 CXCL5 CXCL8 CXCR1 CXCR2 CYP1A1 CYP1B1 CYP4F3 CYSTM1 DAGLA DBN1 DDX43 DEFA1 DENND5A DGKH DIXDC1 DNAAF1 DNAH17 DNAJB6 DOCK4 DOCK5 DOT1L DPYSL3 DRAM1 DYRK3 E2F7 ECE1 EID3 ELOVL7 EPOP EREG ERN1 EXOSC4 FAM186B FBN1 FBXL13 FERMT2 FMNL3 FN1 FNDC3B GABRA2 GAL3ST2 GALNT12 GEM GJB2 GJB6 GLA GNPDA1 GPNMB GSDME GTF2H1 GTF2IRD1 HAVCR1 HCAR2 HCAR3 HERC6 HES4 HEY1 HIVEP2 HMCN1 HMGA2 HSPA2 IFIH1 IFIT1 IFIT2 IFIT3 IFITM1 IFRD1 IGF2R IGFN1 IL18R1 IL18RAP IL1R2 IL1RN IL36G IL36RN INHBA IRAK2 IRS2 ISG15 ISG20 ITGB8 JAKMIP2 JMJD6 KANK1 KATNBL1 KCNJ15 KIAA0319 KIFC3 KLHL21 LACC1 LGMN LIMK2 LITAF LMTK1 LPCAT1 LPL LRG1 LRP12 LSMEM1 LTF MAFF MAFG MAP1LC3A MAP3K20 MAP4K4 MAPK13 MARCHF3 MATK MECOM MET METTL1 MFHAS1 MFSD2A MGAM MICALL2 MITF MME MMP1 MMP14 MMP19 MMP25 MNMIP1 MSR1 MT1X MT2A MTHFD2 N4BP1 NAF1 NBN NCR3LG1 NECAB2 NETO2 NEU4 NIBAN1 NLRP6 NOTCH1 NOTCH3 NRP1 NRP2 NT5E ORM1 OSM PALM2AKAP2 PDE2A PDE4DIP PDGFB PDLIM7 PDSS1 PEAK1 PELI1 PGLYRP1 PHACTR1 PHF19 PHLDA2 PHLDB1 PHOSPHO1 PIM2 PLAU PLIN4 PLIN5 PLK3 PMAIP1 PSD3 PSMD5 PTGS2 RAB38 RAI14 RALGDS RAPGEF2 RASAL1 RASAL2 RGL4 RGPD2 RHOBTB3 RIGI RILPL2 RND3 RRAD RSAD2 S100P SAMD12 SBK1 SCARF1 SDC4 SEC22B SERPINB2 SERPINE1 SFR1 SGPP2 SH3RF3 SIGLEC12 SLAMF7 SLC19A2 SLC1A2 SLC1A3 SLC22A1 SLC22A13 SLC25A13 SLC25A37 SLC3A2 SLC45A4 SLC6A6 SLC7A5 SLCO4A1 SMS SOD2 SPAG9 SPHK1 SPP1 SQSTM1 SRPK1 STAT4 STX3 TAGAP TANC2 TDP2 TECPR2 TEX14 TFPI2 TGM3 TIPARP TJP2 TMEM140 TNC TNFAIP6 TNFAIP8 TNFRSF10C TNFRSF18 TNFRSF4 TNFSF14 TNIP3 TNS1 TREM1 TRIB3 TRIP10 TSLP TSNARE1 TXN TXNRD1 UBTD2 USP18 VAV3 VEGFA WHRN ZFTRAF1 ZNF429 ZNF438 ZSWIM4
Column: pone.0093846.s029.xls-DEG_hihger_in_SLE-Symbol
Caption: Processed Data. (XLS)  Click here for additional data file

Genes (314): ABCC8 ABLIM3 ACOT11 ADAMTS7 ADRA1D AFAP1 AIP AKAP19 AKR7A2 ALDH1A3 ALOX12 APC2 ARSI ASAP3 ASB13 ASTN1 ATP5IF1 ATRAID BAD BBS1 BCL7C BCORL1 BMF BRPF1 BSN C1QB C1orf116 C2orf78 CACHD1 CACNA1C CACNA1F CACNG3 CALD1 CALHM2 CAND2 CAVIN2 CBR1 CBX2 CCDC12 CCDC167 CCDC78 CCR2 CD200R1 CD36 CDC14B CDC40 CDHR1 CDHR4 CEBPA CES3 CFAP65 CHRM3 CHST10 CIROZ CKM CLEC2L CLU CNGA4 COL4A3 COL6A3 COQ8A COX11 CRACD CREB3L1 CSMD1 CTTN CTTNBP2 CX3CR1 CYP2A7 CYP2S1 CYP4A11 DBP DDTL DISP3 DKK3 DMTN DNAH2 DNM3 DPP6 DRD5 DYNC1I1 ECHS1 EGFL8 EIF4E1B EIF4EBP1 EML1 ENAM EPB42 EPN2 ESAM F13A1 FAM117B FAM124B FAXDC2 FBN3 FBXO41 FER1L5 FHL1 FLG FMN2 FNDC1 FOXD2 FOXN4 FSTL1 GALNT8 GAS2L1 GCHFR GCSAML GFI1B GIMAP2 GJB3 GMPR GNAO1 GNAZ GNG11 GP1BA GPD1L GPR27 GRAP2 GRIN2D GRIP1 HCN3 HDC HEYL HGH1 HHLA2 HLA-DQB1 HRNR HSF2 HSPA12A IFT25 ITGA2B ITGB3 ITIH6 JAM3 JUP KALRN KCNB1 KCNH1 KIF7 KLHDC7A KLK14 KPRP LAMB2 LAMC3 LDLRAD2 LGALS2 LPAR6 LRATD1 LRRC20 LTBP1 LY6G6F MAGEA9B MAGED4B MAP3K1 MAPK8IP1 MARCHF1 MEST MFAP3L MFSD2B MMD MMRN1 MPIG6B MRGPRX3 MRPL43 MTIF3 MUC12 MUC16 MUC2 MUC4 MUC5B MUC6 MUCL3 MYADML2 MYCL MYL9 MYLK MYO18B MYO5B NAALADL1 NBEA NCKAP5 NEXMIF NHLRC4 NR2F6 NRAP NRGN NSG1 NT5M NYNRIN OLFM1 OR2T27 PBX1 PCARE PCDH8 PDE5A PDK4 PDLIM1 PDZD2 PF4 PHAF1 PIRT PKD1L2 PLA2G10 PLCH1 PLCH2 PMS2 PNMA3 POLL POLR3F POM121L2 POTEM PPARGC1B PPBP PPM1J PRDM16 PRKAR2B PROSER1 PRR12 PRR5 PSMG2 PTCRA PTGER3 PTPRG PTPRT RAB27B RAB40B RADIL RASGEF1C RASGRF1 RASSF1 RBFOX1 RCAN3 RGMA RGS6 RIBC2 RNF26 RNF39 RPRD2 RS1 RTL9 RYR3 SAT2 SCAND3 SCN5A SCRN1 SELP SETD7 SH3BGRL2 SLC18B1 SLC41A3 SLC46A1 SLC46A2 SLCO1A2 SLFN14 SLITRK5 SOBP SOX3 SPARC SPATA31E1 SPDYE3 SPEG SPSB2 SPTB STPG4 SUFU TAB1 TACC2 TACR1 TAS2R46 TCF7L1 TCP11 TEF TENM2 TIPE2 TJP3 TMCC2 TMEFF1 TMEM170B TMEM229B TMEM258 TNR TP53TG3B TRABD2A TREML1 TRIL TRIT1 TSPAN9 TTLL9 TUBB1 TUBB8 TYW2 UNC5C USF1 USH1C USP17L2 UTF1 VCL VPS26B XK XKR4 XRCC3 XYLT2 ZBTB18 ZBTB32 ZBTB7B ZFHX4 ZFPL1 ZNF536 ZNF597 ZNF618 ZNF703 ZNF835 ZSCAN10
Column: pone.0093846.s029.xls-DEG_lower_in_SLE-Symbol
Caption: Processed Data. (XLS)  Click here for additional data file

Paper: PMC4010412
